Source: Rummagene, which extracts columns of genes from supplementary tables. Genes are given as human symbols even where the study used another organism, and not in the table's order.

Genes (2361): PPP1R9B, GAPDH, ILF3, PLCB1, NSMCE2, SMIM3, ATP6V1G1, RBM26, ADGRE5, LGALS3, ATP13A3, HIBADH, MEFV, C18orf32, DTD1, RGS19, APEX1, LTA4H, GIMAP7, FCER1A, ANKRD36C, BTF3, S100A11, CLTA, ANKRD18A, NUP58, FXYD5, SPIDR, IMMP2L, PDK4, DCLK2, SAMD9L, CRTAP, HELLS, CORO1C, PRDX1, CLEC11A, GTF2A2, SLC25A13, RCC1, OGFR, RCOR3, NDUFB10, ANAPC1, HLA-DPA1, GPNMB, CNOT6L, FTL, ATP9B, MEF2D, ZNF609, PCBP3, CCDC69, SIK3, VAMP8, RPLP2, CLIC1, TNFRSF1B, SLC16A6, URB1, CLASP1, AFF1, PARP8, TLK1, TBCK, PTPN6, PTMS, TNRC6B, DEPTOR, ZNF33A, CACNB4, FGD6, WEE1, CORO1B, KPNA5, CDK6, H2AJ, DTNB, RBBP8, NDUFS7, OGFRL1, WDFY1, DST, SMCHD1, CEP192, FUT8, LACTB, BIRC3, MDM4, RNPEPL1, KDM1A, TBC1D9, L3MBTL4, DOCK4, ANAPC11, ZFR, ZBED11, TRPS1, AGPAT3, PLIN2, BCL7A, PLXNB2, ZBTB35, TANC2, RXRA, ZNF700, ELOB, PRKACA, L3MBTL3, SYF2, IRF8, SMAP2, DPY19L2, ZRANB3, KCNQ5, GSTCD, IGF1R, NUP210, PIBF1, ATG3, KBTBD11, CD200R1, SLC20A2, SIMC1, HIVEP2, ATP2C1, INPP5D, TCERG1, CD68, LILRA5, HLA-DOA, B4GALT6, BARD1, SRPK1, NF1, TTC7A, NUP93, HNRNPR, MAP3K3, LAMTOR1, MGMT, ASB3, GPHN, GNAI2, KNTC1, SLC22A15, CPVL, MAPK8, VPS41, HK3, U2SURP, RNF13, USP9Y, ASH2L, L2HGDH, PRTN3, PIGU, TBC1D1, RPS27L, ARHGAP12, ZNF292, ASCC3, NCF1, LIMD1, DEFB1, ZNF385A, EVI5, RFC1, UBE2E2, MINDY3, PIWIL4, TFDP1, PPT1, OLA1, MAP2K5, CX3CR1, ACSL1, AOAH, RHOQ, RHOA, SERPINI2, EIF3L, GMPS, DGKG, RABAC1, SPNS1, EEA1, EVI2B, FAM13B, UGGT2, XYLT1, FOCAD, PCNA, CALM3, ARPP21, CHST11, CARD16, NMNAT3, STX10, SLC16A7, PRKACB, SREK1, STXBP4, UNC93B1, MIGA1, UHRF1, TMEM179B, RAP1A, BZW2, YPEL3, LIN7A, UCP2, CD81, MRC1, ANKRD33B, IGF2BP2, ATP11B, COXFA4, GALNT3, VRK1, MYBL2, RPA1, TAPT1, KIF2A, BDP1, RPL4, PLAC8, GIMAP4, SET, AGPAT5, MOB3A, DAPK1, DTX3L, POLA1, TTC27, CDK17, PDE8A, CEP57, WAPL, KLF2, WDR7, RPRD1A, ZYX, HBB, PPDPF, RSRC1, HLA-DPB1, TYROBP, IKZF1, ANKRD36, PCBD2, ZFYVE16, ZNF524, SEC61B, TVP23C, ALMS1, FMNL1, HGSNAT, HDAC9, MT-ND1, TIGAR, LRP1, HIP1, MEGF9, GAA, OST4, C1QTNF4, CAPG, DNAJA1, CAPZA2, COA1, EFCAB11, RAD51D, PTPN4, VPS28, MX2, ANKRD17, NACC2, NEGR1, ST6GAL1, GPALPP1, CLN3, IL10RB, S100Z, CA5B, BRCA1, SMARCC1, CHMP3, RNASE2, RUNX2, ARHGAP15, SATB1, NEDD4, RSAD2, MAN2B1, FRMD4B, UTY, ARMH1, NARS1, ZFP36, CPT1A, WSB1, ATF7IP2, IPO5, UBE2J1, GNA12, MSRA, VASP, TNFSF13, TWF2, SH2B3, SIL1, SCML2, CHAF1A, TNFSF10, CD164, AHI1, SMURF1, LILRB4, NACA, SP110, EXOC4, PCM1, HPS4, AHNAK, GRK3, MT-CYB, ATP5PD, COPG2, TIMP1, ARID5B, TIMP2, CDCA7L, GRINA, RANBP1, CDK2AP2, ZNF644, MYO1E, ZNF638, RNF144B, TMEM156, MIF, DAZAP1, WAS, C5, YLPM1, OAS3, EHMT1, LY96, PLD4, EHBP1, USP48, EIF4G2, ATP8A1, NAGK, PA2G4, APOBR, ST3GAL5, NFAT5, MTBP, SLFN5, RPGR, POLD2, GALNT14, PET100, NUP98, SLC15A2, ADK, UBE2Q2, TYMP, CD63, PRSS57, LRRC75A, MAFB, DRC8, CSNK1G1, SPTBN1, TGFB1, AP2S1, LCORL, SPCS2, CSF2RA, CSTA, CALHM2, RGS2, LTV1, SPARC, NAP1L4, TRIQK, CIAO2B, CARNMT1, RPS17, EPSTI1, TXNDC17, SFXN4, NFX1, SCMH1, MOB3B, SLC1A3, MAN1A1, ITPR1, CPSF6, ANKRD10, PFN1, GLIPR2, FOXK2, PTBP1, LITAF, MGAT5, ANXA2, SHPRH, PKD2, AGFG1, C1QBP, SLC39A11, CDC42EP3, TMEM176B, DMTF1, SHISA5, NAA16, NOP56, CREG1, YWHAZ, RPS9, MEF2C, CRISPLD1, CAMK1, SELENOT, HNRNPA1, TLR7, CEP152, WARS1, MSN, PECAM1, SNRPD1, DNAJC13, SH3BGRL, CCDC14, COX7C, CHURC1, RBIS, HLA-A, NQO2, SFXN1, SP4, CAPZB, TFDP2, S100A6, DENND1B, TMEM161B, PKM, DHFR, UBE2F, ZNF706, GBP2, ZFHX3, PRKDC, NAA25, TMBIM6, POLR2L, NCBP3, CAP1, GSTK1, ARFGEF1, CLEC10A, CHEK1, ATF7IP, ATAD5, LRMDA, ARGLU1, SMIM26, SERBP1, GMCL1, DUSP1, HLA-B, DUSP6, TKT, PDSS2, ZNF827, TNKS, CSE1L, PIGK, CCDC125, SERPINB10, RPL10, RALB, RANBP17, EEF2K, SLC9A9, NRIP1, HTATIP2, HNMT, FANCD2, DROSHA, SPINT2, IFT57, C19orf53, HNRNPU, SLC20A1, FLVCR2, BNIP3L, TDP1, DLG1, DCAF6, NIBAN2, DKC1, SLC39A8, INTS6L, HPRT1, FRAT2, GPD2, AIF1, TRMT1, TP53BP1, FAM135A, IQCB1, HEXB, MS4A6A, MYH9, CAAP1, KDM6A, KCNQ1, FZD2, DMXL2, TTYH3, PAICS, PKP4, OAS1, CTNNAL1, CCR1, LUC7L, ARID1B, LYST, ARHGAP31, AZI2, SFMBT2, FAM32A, THEMIS2, GIMAP8, FANCM, BRAF, PRR13, SIGLEC5, CHD9, FNBP1, CLMN, PPIP5K2, CASP1, SLMAP, MARCKS, BABAM2, PDS5A, NVL, LAMTOR4, SOS1, TSEN2, KDM5B, CAT, LILRB3, FAR2, HLA-DMA, GPR65, CMC1, ZNF714, PSD3, ZNF124, NDUFAF8, NCAPD3, FBXL17, LAMTOR5, RPS18, EIF3G, DPH6, RNASE3, SQOR, ZNF680, RPSA, HIBCH, SNX3, BCKDHB, ST3GAL2, CD33, ZNF730, TMED9, AHR, HMGN1, FNBP4, CST3, ECPAS, URI1, GALNT1, MACF1, REEP5, DBI, ISG15, PIP5K1A, ACVR2A, KLF10, CERS2, CNN2, CD48, CCR2, ZMYM4, CYBB, CMPK2, RPL36AL, KAT6B, DIS3L, SRBD1, LY6E, SLF1, SPECC1L, TRAPPC1, USP34, DIAPH2, CDC7, ARL6IP6, LAMTOR2, LMAN1, ATP5MK, ID2, ADGRA3, IDH3G, FUT4, D2HGDH, ARHGAP30, LDHB, ULK4, PAG1, CENPC, HLA-DMB, FANCI, BCL2, CPLANE1, MT-ND4, OSBPL8, ARHGAP17, NKAIN2, IGLL1, UBC, ZNF654, METAP1D, TAF1, H3-3A, ANKS1A, DNAJC1, DOK2, SELENOI, SYNCRIP, ARAP1, PTP4A2, SMDT1, OS9, NBAS, IFIT2, HSPA1A, RAD18, QKI, FAM222B, CCDC171, LYZ, MT-ATP6, MTHFD1L, PPP1R12B, TOX, PSMC4, FUCA1, CD47, SLC49A4, NDUFAF2, ATP2A3, SCARB1, LRRC8D, AFG1L, CNBP, HSH2D, NINJ1, CNST, ZNF141, HLA-E, RTN1, RABGAP1L, E2F3, GNG10, VPREB1, ZFAND5, S100PBP, WDFY2, PDLIM5, EDF1, KCTD12, PILRA, CASP8AP2, ADA2, PRKAR2B, ATAD1, CLTCL1, NRF1, GYPC, ATP6V1A, SMARCAD1, CYP27A1, CCNDBP1, PLAGL1, HLTF, IRAG2, MMS22L, BAALC, CCND2, KYNU, ENOSF1, NEU1, PCNX4, DCUN1D4, LRRC8C, FOXN3, TP53INP1, LARS2, SNTB1, SUPT3H, TMSB4X, JTB, ZNF519, ZBTB7B, THRAP3, COTL1, FANCC, AFF3, SERF2, TNNT1, RFLNB, DDX60L, RPL13, SCIMP, PHC3, CORO1A, RHOG, SUPT4H1, PTTG1IP, FBXW11, SAT1, CLSPN, ZHX2, MPHOSPH9, HNRNPH1, CLINT1, PCNX1, MYCL, SEPTIN9, PCMTD1, PHKB, TENT2, REV1, TM6SF1, CCT2, JUN, NAB1, ACACA, MT-ND2, TSPAN4, MCM3, ZDHHC7, PEPD, BBX, PAX5, CD300LF, VPREB3, TMEM245, ASRGL1, FLNA, PARP9, POLQ, EEF1D, TFRC, UBE2D1, SRP14, TAF4B, CEP43, SRSF11, LUC7L3, ZNF704, SNX18, ZNF429, POLR2E, FUBP1, PNN, IGFBP7, MOB1A, S100A4, KLF12, EZH2, RASGRP2, ARSG, NUCLEOLIN, MYO1G, PTDSS1, G3BP2, HDAC8, SLC2A6, OXCT1, TMED8, IFI44L, ANKRD11, IFI30, MGST3, RNASE4, KCNK6, C12orf75, ATR, CR1, ATP8B4, BPTF, NAP1L1, CAST, VTI1A, ANKIB1, DERA, CEP290, DACH1, MCM2, JAML, ME1, CYTH1, FASTKD1, RABEP1, IQGAP1, CNOT2, ARPC5, STAT1, CTSB, COX5B, ZNF90, RFWD3, HSPA8, DPYD, CDYL2, EIF4B, IL10RA, TTC28, CASP4, NOTCH2, KIAA1328, SPI1, MAPKAPK2, ZMYND11, SEPTIN11, WDR1, SYNGR2, HBA2, GABARAP, ZNF641, CD53, TAF15, ICE2, RRM1, ALDH1A1, FNBP1L, TICAM2, RPS8, PTMA, MRFAP1, EXT1, SULT1B1, RNASEH2B, VPS54, DIAPH3, KIAA0825, YEATS2, CNPY3, CST7, PRKAG2, UHRF2, CEP128, NDUFA1, LRBA, FIS1, VKORC1L1, THOC1, PID1, SASH3, RASA1, LILRB1, PIGL, LSM10, FBP1, CD302, SOD2, DGLUCY, ATAD2, SH3BGRL3, TEC, PLEC, KCNAB2, CD4, CACNA2D3, LNPK, ADCY3, CD2AP, IRF9, YPEL1, ARF1, SERPINB1, PRKCD, TPD52, DPYSL2, ZNHIT6, DCAF1, RIGI, POLE, ME3, NARS2, GOLGA8N, TIAM1, RBL1, PHF11, NRG4, PNRC1, TUBGCP3, FBXW8, LRCH3, ERO1B, MTF2, TAB2, SCAPER, GPI, POLD4, PDS5B, CSPP1, ILK, NABP1, CLDN10, RGS10, SINHCAF, UQCR11, QRSL1, SUMF1, OXR1, AGPS, BRCA2, VAV3, KATNAL1, LILRB2, PRIM1, MDN1, SMARCA2, DGKH, NNT, TBC1D19, SNAP23, ZNF257, UBA2, WDR43, SLAIN1, ORC6, COG5, EIF5B, HSBP1, TCEAL4, RASSF2, SERP1, TM7SF3, ATG10, ARMH3, RIN3, PSMB3, N4BP2, TMEM135, BEX3, SELENOK, VEZT, MAP1LC3B, ATP5MF, KMT2C, TLR5, MYL12B, CUX1, FGD3, DENND4A, TMEM263, PTK7, CCNG2, IGF2R, MARCHF6, SEC11A, NR3C1, MYO1F, REV3L, ICAM1, ANXA6, ARHGEF10L, WDR70, MALRD1, ATRX, MYO9A, GLT1D1, TBC1D15, C2CD5, AOPEP, PEA15, ITM2B, CTDSPL2, MCM6, DNA2, AKIRIN2, TNFRSF1A, RAB5C, PDE3B, UQCC1, SMC5, FTCDNL1, TLE5, RPL5, ANXA5, BIRC6, MT-ND4L, SLC9B2, MSH3, ADAR, ARPC3, LIN52, LAPTM5, PRMT3, SCAI, BRI3, PRELID1, RERE, ATXN10, TAOK3, GPM6B, PARPBP, LY86, AZU1, FARSB, ARHGAP35, RAB11FIP3, EIF2AK2, CYTIP, CELF1, SPPL3, USP32, NHS, DNTT, FBXL20, ARL6IP5, C19orf38, GCSH, AAK1, CKLF, IMMP1L, STOX2, HACD3, ZSWIM6, ARHGAP24, ELP4, FOSB, LY75, HS2ST1, MYO18A, CLIC2, FANCB, TMEM59, RGL1, PCCA, EMID1, UVRAG, TAP1, ELP3, PM20D2, RPL9, JUNB, NBPF19, SH3BP5, GALNT7, ABHD17B, FGR, RNH1, UNK, IL15, STAT2, LARS1, PSAP, SULF2, NREP, SQSTM1, SAT2, GIMAP1, ACAT1, EHD4, RPL27A, USP24, WDPCP, NKTR, AKAP9, DYRK1A, SLC43A2, USP3, METTL8, PRCP, AKT3, CD1D, SAMD9, ADNP, NOD2, PIP5K1B, MX1, IFI16, DENND6A, C1orf162, DAP, RPS4X, EIF3B, CTNND1, IFNGR2, OSBPL11, HMGXB4, MLLT10, RNF181, TUBB4B, SSH2, RAB8A, ATP6V0C, XRCC2, TOP2B, SGK1, WWOX, WDHD1, RNPEP, SMYD3, MT-ND6, SPIN1, SPNS3, G3BP1, LYRM7, ZNF626, CHCHD3, CFP, GGA2, ZNF718, RPS3A, BLVRA, IMPDH2, HNRNPAB, INVS, BDH1, ATXN2, FANCA, LAP3, WDR41, METTL16, ESYT2, EMILIN2, RFX3, C9orf72, EXOC6, MAPK6, TAF7, CRACR2A, LYRM4, S100A12, RAD51B, TLR2, CCSER1, SLC11A1, MXD4, INPP5B, P2RY8, MBD5, UBE2E3, POT1, SERPINB8, UPF2, KCNE3, THOC2, EBPL, BACH2, TBC1D2, IFNAR1, MCCC1, NAGA, CEBPD, LCP2, SRD5A1, JUP, CNOT6, PPP4C, ASAH1, CSTPP1, WDR27, HSPA1B, ASAP1, MRE11, ELMO1, ELF2, JARID2, RBMS1, COMMD10, SLC2A3, TASOR2, PLXNC1, PLPPR3, TRIM22, MCL1, PDXK, EIF1AX, DOCK10, KIAA0930, FAU, STK32B, PKIG, AK2, NUP107, UXS1, EIF1B, ATP5MG, ACSM3, ZNF521, POLE2, ZBTB20, NFE2L2, LONP2, NEBL, EFHD2, IL13RA1, CSF2RB, BLOC1S2, SULT1A1, WDR49, NAA15, PDE4D, LST1, ABHD18, BLM, HDAC4, LARP1B, CYP7B1, CD2, EP400, LNPEP, NME1, IFI35, FOXP1, CASK, ZMYND8, RPL7A, MLC1, RFX8, LMBR1, SUPT20H, IPO9, PLEKHA5, RFC3, TDRD7, DHX36, PDE7A, TTLL5, LCOR, PTPRE, PEBP1, RPL30, PUS7, HLA-C, ANTXR2, RIOK3, CTPS2, TLR4, FNDC3B, ARHGEF18, ZRANB2, STMP1, TEX2, DIS3L2, RAB44, MND1, RAB5IF, LCLAT1, KIAA0586, SPINT1, RAPGEF2, GLTP, MYO19, STRBP, PBX3, FTO, TCF3, ARIH1, SELPLG, ZNF91, SCO2, ARRDC4, P2RY13, BCR, TMT1A, FCHSD2, MYO15B, HLA-F, LGALS2, STRN3, DDX11, DEPDC5, RPL35, WDFY4, EIF2B3, NUDCD1, ALDH2, ATP5F1E, ACTR3, CDYL, NPW, HINT1, CSF1R, APP, COPA, LRRK2, S100A10, TMEM87A, SGTB, TMSB10, MIPEP, AK3, XAF1, MON2, DDX10, DTL, ABTB3, AFF2, TNFAIP2, NSD2, PARK7, IFIT1, CEP83, HACE1, CCDC91, S100A9, FCGR2A, NDUFB1, NUP214, UBE2K, UBAP2, TIPE2, GAB1, TENT5A, ARB2A, PIAS2, FCER1G, CERS6, TSPO, NUP155, EMB, PROM1, AGTPBP1, ETV6, SNX20, ZNF367, PPP3R1, UBR5, CENPP, NFATC3, FOXJ3, FRYL, MTM1, AIG1, RALGPS2, SRSF10, FNDC3A, SLC36A4, MT-ATP8, STK3, GLCCI1, PICALM, FPR3, GNG7, TTC39C, MS4A3, PFDN5, CYBA, SGK3, IQSEC1, ZNF33B, COPS9, APOL6, PUM1, ZBTB44, SIGLEC9, INTS7, TBC1D32, P2RX1, TAF2, RAB37, GSN, HLA-DQA1, ZDHHC14, BTBD9, OSTF1, LIPA, JUND, USP49, WDR76, EEF1B2, TGFBR2, PMS1, CUL3, FCN1, KDM7A, BTAF1, ITGB3BP, CPPED1, STX18, ELOVL1, TLR8, NOP10, CTSD, CD300LB, CEP170, SND1, RPS3, CWC27, CYRIA, RBBP7, SECTM1, RFX7, RAPGEF6, TASL, CD44, MAP2K1, NOL10, RHOBTB3, MS4A7, ZNF66, RPS20, RPS19, CALM1, MARCHF1, IER5, CD52, ACOT11, IFITM2, IFT80, RNASE1, GPS2, POGZ, PLXDC2, CDK13, REPS1, GNS, TBC1D12, ACTB, SEC14L1, CCDC138, SMG6, B4GALT5, TGFBI, METRNL, CAMK2D, SETD2, SLC10A7, TBL1X, ARHGAP32, HUWE1, BAZ1B, RNASE6, INSR, RPAP2, ARL5A, EVI2A, MCM4, POM121, GART, LFNG, LUC7L2, FBXL5, ZNF106, ARRB2, NAA35, FYB1, TOM1, TRA2B, SF3B3, RHOC, PIK3CB, GBP1, FBL, ASXL1, RBX1, ANKRD36B, DHTKD1, CD24, CDC42SE2, AP1S2, HERC1, LIMD2, PHTF2, RIF1, APPL1, ORC2, FTH1, MTR, HAL, ST3GAL3, ETNK1, GNB2, PTK2B, UBAC2, LSP1, HMOX1, PAPSS2, JADE1, RPS6, VPS13A, CHMP5, AHCTF1, TMEM176A, WDR12, ZNF438, RTTN, CHSY1, SUCNR1, CIT, PSME4, NFKBIA, CSK, CD37, CD9, C1orf21, GCHFR, USP12, DUT, COPE, MAGED1, H1-0, CLEC7A, FGL2, SUMO2, ORC5, SCAMP1, UBE3A, PLP2, COX7B, HNRNPLL, KPNA1, SLC2A13, MCTP2, CLEC4A, DNASE2, NLRP12, RPL13A, ASGR1, ARRB1, ERGIC1, PCLAF, SHKBP1, SEPTIN6, MT-CO3, LRPPRC, BACH1, MYL12A, NASP, ADISSP, NUP160, PELI1, SLX4IP, GM2A, TES, NOCT, PIGN, CTSZ, CAPRIN1, IRF7, THUMPD2, ACBD6, CIMAP1B, PRNP, PTEN, MYB, MLXIP, KSR1, CDC42SE1, YWHAB, SMIM14, ARFGEF2, PRKCH, COA6, GANC, HGF, IL6ST, BACC1, ACTG1, HEBP2, TRPM7, UNG, ZNF467, OGT, LPAR6, FOS, UBE2W, ITGA4, PHACTR1, UIMC1, SIK2, SKIC3, RNF19B, MED13L, TRAPPC5, DENND5B, SRGN, USP10, CENPU, MBTD1, H1-10, PTPN7, LILRA6, IARS1, FCGR2B, TALDO1, CFD, SPEF2, LARP1, NPL, IRF2, NOL4L, SERINC5, LANCL1, RAB8B, FANCL, NAPA, STK17B, TNRC6C, MSH5, MRPS27, SERPINA1, NBPF14, RNF217, UBA6, ZDHHC21, IER5L, BRWD1, SOX4, TTC3, CKAP4, RC3H1, OLFM1, DSE, GLMN, HSP90AB1, SCCPDH, STK26, NUBPL, PUM3, HNRNPDL, DRAM2, RBKS, HLA-DRB1, PAXBP1, CUX2, ZCCHC7, RSRP1, ZNF804A, MRPL52, HSPD1, AP3B1, S100A8, SYMPK, NDUFA12, HEATR1, CREB5, ZNF280D, PAWR, NHLRC3, FUS, BST1, TNPO3, CDC42, ZNF43, KIAA1958, PTPN12, SH3RF1, ATP6V0A1, SENP6, SIN3A, TMEM154, SUZ12, NEIL3, PSME1, ZEB1, HCK, CMTM6, XPO1, BLOC1S1, ITGB2, OSBPL1A, RPS12, SLC9A7, TNFSF8, ANKRD26, PTGIR, MYL6, GINS1, NUP205, CLEC2B, EIF1, MATK, COX7A2, DHX15, PALM2AKAP2, NPC2, SCAF8, BTG1, CENPH, SUGP2, ATP5IF1, RNF144A, GALNT2, MTUS2, AKR1A1, BRI3BP, UBE2S, PITPNB, BAZ1A, TRIM25, MRPL1, PIK3CG, GRIP1, GNG5, TLE4, TSC22D1, PARP1, RBM25, TMCC1, OSBPL9, NDUFAF6, LHFPL6, MTREX, ZSCAN5A, CSTF3, LYN, PDCD4, CALM2, BRIP1, GUCY1A1, TOGARAM1, TXNIP, LTBR, CFAP44, MCU, MIS18BP1, ASPH, RAVER2, ADCY7, STAB1, PRLR, UCK2, TBL1XR1, FHIT, ARF6, WDR33, TUT4, CEP85L, CRACD, IER2, STMN1, PSPC1, SIGLEC1, PCNX2, MNAT1, MSH2, TCIRG1, ARPC2, NUP153, TGOLN2, CELF2, RCBTB2, PRELID2, PLEK, PGD, EEF1E1, SNX6, BAZ2B, TYMS, DOCK7, HLA-DRA, UBXN1, WDR59, HERPUD1, ABCC4, DYNLL1, GFI1, ZNF254, RPS11, DNMT1, RANBP9, PHIP, ZNF618, COX6A1, EPM2A, RPTOR, PSMB1, DAD1, RAB4B, ADAP2, UBXN11, STK39, SLC7A1, MYCBP2, SLA, SDCCAG8, TMA7, BCLAF1, FAN1, IGFLR1, ATP6V0B, PPM1G, SNRPF, CHMP2A, OSBPL5, TMEM50A, OFD1, UTRN, DGKD, PPA2, COL23A1, LYSMD2, MRPS28, FAF1, TMBIM1, ZGRF1, PPM1L, GLB1, CLYBL, RPS27, IRF1, LMNA, CAPN2, ELANE, KIAA0513, GPAT3, ALCAM, CCR5, ANPEP, NR6A1, AP1S3, DAZAP2, SPN, PHF14, ARLN, PPP1R18, HAVCR2, ITGAM, IL17RA, NIBAN1, CMTM4, PTPRC, NUCB2, STAT6, ALOX5, KLF13, SPECC1, SLC25A12, TUBA1A, MAML3, TLR1, PRRC2B, PLAUR, MKLN1, MAPK14, LILRA2, RGS3, GRN, CD86, ZMYM2, FGD4, RPL37A, CSGALNACT1, PLA2G4C, GBE1, PALLD, JMJD1C, RAP1GDS1, KANSL1, HEATR5B, ATIC, POU2F2, CNTRL, BICD1, CD36, CMSS1, PHLPP1, SMC2, VCAN, NDUFA7, TOPBP1, SERINC1, ZNF544, LRRC25, NDC1, TARBP1, RNASEK, KLHL13, FER, EPB41L3, SSR1, MYC, PPHLN1, KLF4, SEC63, NCF2, GATAD2B, SLC16A3, NLRP1, CMTM3, EIF4G3, TCF12, CSTB, MBP, BCL11A, MYD88, TMEM9B, COL24A1, TBXAS1, CIITA, CD163, IFI44, PTPN18, EDEM3, UBE2L6, SSBP2, FAM107B, MAP3K1, UTP20, H3-3B, ACADM, CD14, SCPEP1, ABCE1, PIK3R1, ZEB2, FERMT3, VWA8, PRKCE, PSIP1, CLASP2, CBX5, ITGAX, STXBP2, GPATCH8, CD74, STT3B, MAP4K3, SEL1L3, LPAR1, RESF1, CTDSPL, RNF213, SYT1, TPM4, MBNL3, FBXL4, FABP5, RALGAPA2, VGLL4, ZNF506, GPBAR1, GSE1, SARAF, EVL, TNPO1, ODF2L, UQCRB, SUPT16H, ARID4B, NR2C1, POMP, EAF2, SSR2, CTSG, OSCAR, CEBPB, NUDCD3, SLC40A1, TYW1, MZB1, FLT3, SLC24A3, HECTD1, MPEG1, B2M, ANP32B, MIB1, PIK3AP1, LDAH, ADAM8, NADK, KMT2A, ANXA4, HIGD2A, EIF3A, AGTRAP, PPM1H, SLC66A3, DARS1, RNGTT, RUNX1, SLC7A7, BLVRB, GCA, MSL3, ADIPOR2, ICA1, RBMX, PLCL1, TRAF3, ARPC1B, MICOS10, CDV3, TPGS2, PIKFYVE, BCAT1, PXN, ZNF710, CCNB1IP1, PAM, FPR1, DYNLT1, NFKB2, SNX4, NUCKS1, IGSF6, MPO, DEGS1, HDAC2, SLC4A7, MTAP, SETDB2, ERC1, IFI6, VMP1, EMP3, CD151, SGMS1, CDK14, ZNF608, COPZ1, HLA-DQB1, SMG7, NFAM1, TNFSF12, SLC15A3, GRAMD1B, UMAD1, FXR1, AUTS2, HNRNPD, PARP14, RNF130, CPNE8, LARP4B, OAZ1, ABI3, XPO4, CFL1, CCDC18, PXK, KANSL1L, SIRPA, ARHGDIB, GLS, MRTFB, SMARCA4, HMGA1, NBR1, MGA, ABI2, OAS2, ZNRF2, THADA, HCLS1, PRKCQ, CDH23, ZNF217, IER3, R3HDM1, CRIP1, CFLAR, VIM, IFIH1, CDIN1, EEF1G, NAAA, FCGRT, LGALS1, SUCO, RPS23, ERLIN1, GABARAPL2, TCF4, NAALADL2, PRORP, RPS24, RIMKLB, SECISBP2, HSPBAP1, APLP2, QTMAN, ZNF678, DPY19L4, GSTP1, GMDS, BAHCC1, CHD6, ZFP36L1, TLN1, TAF10, ATP6V0D1, COX6B1, CENPK, UBR1, ST7, SLC8A1, LEPROT, SLC35F2, CASD1, PDZD8, ANKRD27, IL27RA, RNF220, SKIL, SSR3, CPA6, VPS13B, PTPRA, FGD2, RPS25, PLSCR1, SLC31A2, FYN, ANXA1, HLA-DRB5, RPS14, ZFP36L2, KLF6, LPCAT2, HACD4, KDELR2, CDK19, MBOAT2, PLD3, TMEM258, NAIP, ZNF439, NRGN, CCPG1, EBF1, ADAT2, LRRC8B, CTDSP2, ATP6V1F, AMBRA1, LCP1, FARS2, P2RX7, TMTC2, NOP58, CAMK1D, SLC12A2, LMO4, MLLT3, ITM2C, ATP6V1B2, SMG1, ITFG1, GLRX, LRPAP1, LGALS9, SLC25A36, PYCARD, MICAL2, SMC3, TMC8, AKAP12, PELI2, ANAPC5, CD300E, HERC2, ANKRD28, ALOX5AP, DNAH14, NT5C2, GAPT, PLA2G4A, MGAT1, GPSM3, MAP3K4, TPP1, ZNF407, CLEC12A, CYP1B1, WASF1, TRMT11, RPS19BP1, DOCK5, UBL5, SETD5, CDKAL1, KCNE5, PUM2, CDCA7, MSI2, TNFRSF10B, SMURF2, STXBP5, GASK1B, SLC38A1, LPXN, BRK1, PTBP2, SACS, CTSH, MS4A4A, RPLP0, DNM1L, UBE3C, MCCC2, ACAA1, GNAQ, PCBP1, STAU2, NGLY1, CTSS, IPO7, TPP2, MAML2, TMEM127, IFITM3, TTC17, CNTLN, MSRB3, ZNF431, RBM6, MS4A4E, KIT, SNX29, PRKN, VPS29, SCN9A, AFG2A, PARN, TAF1D, LEF1, TACC1, SLC22A16, ITGB1, LRRC28, PRIM2, RHOB, QPCT, MCUB, TSPOAP1, IBTK, WRN, NSD1, RAP2B, MTX2, PAN3, MAP4K5, IL2RG, TAGAP, IFNGR1, SMCO4, MT-ND5, VSIR, TBC1D5, GOLIM4, LAPTM4A, MBNL1, ZNF532, RASSF3, GCNT2, FKBP1A, SLC25A26, PLEKHO1, STARD13, IL1RN, IFIT3, ASGR2, CDK12, ZBTB16, ZNF148, PRAM1, TRAK1, MME, STAG1, GPX4, RPL23, CHST15, NONO, NDUFB3, TRIO, HSPB1, RELCH, METTL15, HSPA9, STX7, RXFP1, RIT1, UQCR10, METTL9, CDK5RAP2, ATP6AP2, MCM7, TRIM24, ABCA13, XRCC5, CBR1, PTAFR, TRERF1, IPO11, GPR160, HMGB1, TASP1, SVIP, PSMB8, PLBD1, NPM1, PLCL2, PPP2R2A, MNDA, BST2, ARID2, PPP3CA, UBP1, CITED4, GLIPR1, ERG, RPL3, TMEM167A, SHQ1, MTHFD1, GMFG, RASSF4, PLEKHM3, ASH1L, ZDHHC17, NCAPG2, KGD4, TESC, MBOAT7, USP37, ZNF736, TNFRSF14, ATP6V0E1, SCFD2, COMMD6, NID1, CD38, RAC1, PSMB9, RPL7, RIN2, PPP1R14B, RPLP1, ARHGDIA, IL18, SDCBP
Column: 41591_2025_3623_MOESM3_ESM.xlsx-Supplementary_Table4-Unnamed_46

Genes (970): CAPG, RPL15, ID2, MALT1, CPEB4, PLBD1, TANK, HMGA2, OAZ1, RPL37, MEGF9, S100A8, NEDD4L, NOP58, EBF1, MKI67, RPL10, TBL1X, PLCL2, TFPI, MAPK14, PAWR, H3-3A, SLC22A15, MYLK, TAB2, CAP1, SAMD9L, PDXK, MME, AGTPBP1, LRRC75A, SOD1, DOCK2, TEX14, TNFSF10, PIP4P2, ATAD2, SUCLG2, FGD3, FAU, CLDN10, SGO2, SP110, MOB3B, HLA-E, EIF3H, SMYD3, LGALS1, EBPL, EMB, RPS23, NPM1, B4GALT6, CD74, ACSL1, NOP56, GSPT1, RPS3A, RTN3, FAR2, AGFG1, FBXO9, ARPP21, MARK2, BCR, PPP1R9A, NREP, LSM7, ADGRE5, SYT1, NACA, ST3GAL6, TCEAL4, PRLR, COX4I1, SOAT1, CAST, RPSA, RPL36A, LYST, CRIP1, DAZAP2, TLR4, GGA2, P4HB, CALN1, ARL15, MT-ND6, FGL2, GLS, PLEKHO1, TM7SF3, ITM2A, CCDC88A, SSBP2, FBL, MS4A6A, SLA, SLC35F1, VIM, WDFY3, SEC11A, BLOC1S1, IL6R, CDK5RAP2, PLCG2, RALBP1, ENOSF1, ANP32E, ARHGAP11B, ADA2, DISC1, LST1, DNAJC13, KDM2A, CD4, RAPGEF1, BRI3, GNG7, VDAC1, TUBA4A, TRPS1, SVIL, RPL12, AHNAK, MT-ND5, ABR, RPL35A, KLF6, DPY19L2, MT-ND3, CEP170, RPS8, ZEB1, CDK6, RALGPS2, ATXN1, RPL27A, PSD3, RASSF3, RPL22, ADGRA3, CUL1, ARPC1B, IGLL1, CAMK1D, PRPSAP1, MEIS1, MYO1E, ASPM, BTG1, CFLAR, TMTC2, TPT1, BCAT1, LTA4H, TUFM, RANBP17, CCDC18, FYB1, SLC25A5, RAB2A, PDIA4, LEF1, MALRD1, YBX1, KNL1, BLNK, PLEK, PLAC8, GCNT1, RPS28, L3MBTL4, PICALM, RNF213, DGKG, PLCB4, TSPO, PPT1, RPS4X, RPL7, SSH2, MSRB3, ANP32B, WDFY1, NKAIN2, CPPED1, ME3, NPR3, TYROBP, PDE4D, RAG1, NUCLEOLIN, CPQ, GALNT1, STAT2, BCL2L13, CEP350, RHOU, HMGA1, RIN2, PIWIL4, MARK3, GLIPR1, GUCY1A1, ZFC3H1, RPS15, CYBB, RP2, VCAN, PPIB, ADAR, ARPC5, SLC25A6, WDR1, CYTH1, MOB3A, STK17B, SH3BGRL3, RSRP1, EEF1G, DOCK8, EEF1A1, CTSZ, CHRM3, NOTCH2, AHCYL2, TARBP1, CYSTM1, LRRC8C, RPS2, HERPUD1, RHEX, STON2, DEFB1, SYK, ADCY7, SUPT3H, DNTT, METTL9, MACC1, PTPN9, CELF2, RPS11, METAP1D, LRRK2, PSEN1, HCLS1, EIF1, VPREB3, RETN, BASP1, MAP4K4, RPL11, FGD4, PPAT, SESN3, RNF220, NPW, MARCHF1, RPS19, RBL2, NCOA2, PEBP1, FOXN2, RPL23A, GALNT14, MEST, TMEM164, IQGAP1, FOSL2, PRELID2, GPCPD1, PGD, ADCY9, BTF3, IPCEF1, TSPOAP1, NAIP, SNRPD2, CRIM1, RPL18A, PARP8, RPS20, LRMDA, LYRM4, RNF130, MSI2, ABHD3, RBM3, MEF2D, TOP2A, HMGB1, HSPA1A, APEX1, NDUFA13, TTC39C, WSB1, KAT6B, CCDC91, ATP2B4, KLF4, PLSCR1, MITF, RAB11FIP1, WWP2, VPS8, SHTN1, BST1, RAB27A, KCNQ5, RPL7A, HLA-DQB1, CAPN2, ANLN, RPS27, SPECC1, NBEA, CEBPD, ENTPD1, INVS, TFDP2, ITGAL, ZNF608, PARP9, MCTP1, GBE1, SOCS2, B4GALT5, C1QBP, SLC1A3, ZNF704, ITPK1, FGD2, RPL18, S100A11, TXNIP, TNFAIP2, PDZD8, GCNT2, STXBP2, DNMT3A, MAN1A1, CERT1, SLC39A8, EEF1D, LGALS2, LPP, SERBP1, EML4, NOP53, IRF2BP2, NADK, PSAP, RPS5, TXN, EFHD2, ANGPT1, ACER3, SDK2, RPL13, SLAIN1, CD36, CSGALNACT1, RPS10, BEX1, CYRIB, KIF1B, ACTR3, PDGFC, NDUFAF8, SMIM14, AUTS2, AIF1, RPS21, SENP6, PPFIBP1, KLF2, RAB31, RPL35, RPS9, ASRGL1, TOX, NSA2, SYNJ1, YBX3, PUM3, FLNA, RPL5, ACSM3, LASP1, DENND1A, SLC2A9, ERG, NUCB2, AFTPH, SNRPE, TMEM87A, YES1, PCSK5, HIP1, MX2, AGPAT5, ZFHX3, RPL21, SH3KBP1, STRBP, NFAM1, ACTB, ATL3, TRIM38, NLRP1, CEACAM6, RSL1D1, MT-CO1, ERGIC1, UHRF1, SLC15A4, SATB1, IGFBP7, MTF2, HLA-A, RPL22L1, IRAK3, HELB, IFI30, CDK19, VCL, ANAPC1, ZNF521, PLD1, ATF7IP, PTMA, SLC8A1, SRGAP2, HCK, HSP90AB1, PLCB1, MCU, PPIA, ASAP1, ABLIM1, TFEC, FTCDNL1, RBM47, NRIP1, ATP5F1A, TAF4B, SLCO3A1, CEP83, RPLP2, FOSB, NACC2, NAALADL2, MYL6, FHIT, COX7C, JUNB, CPM, HLA-C, MPPED2, SERPINB8, PPP1R14B, OSBPL11, SAT1, VMP1, RPN1, PAM, DKC1, CBL, RPL38, TTC27, RERE, CORO1A, PRSS57, GPD2, RUFY3, ASXL2, STK33, RPL6, ZNF516, GRB10, ITGA4, CST3, RPS7, PKM, MYOF, IGF2BP2, AHI1, STIM2, RPL4, CD86, SCPEP1, HLA-DQA1, F13A1, ST8SIA6, MS4A4E, TCF4, IRF8, GALNT7, ZSWIM6, STX3, HSPD1, RAP1A, NLRC5, P2RX7, APOLD1, MT-CO2, CTSH, ZYX, RGS3, FABP5, RPS17, EID1, LARS1, BANK1, WDFY2, GRN, RAB8B, ATG16L2, RPL8, FOS, GAS7, NCOA4, AKAP13, LCP2, LIN7A, DDB2, SOX4, MYO9B, TASP1, TNFSF13B, IMPDH2, UBB, FKBP15, STK4, FDFT1, ADAM9, SPINK2, MAP3K2, CYFIP2, TNS3, SLF2, HIPK2, NCAPG2, S100A10, CLEC11A, CSTA, PRKCA, TMEM170B, ATP11A, MAP7, MIF, CCND2, SLC2A3, CCNB1IP1, DNAH14, TMEM154, EEF2, RNASE6, RPL34, HOOK3, CRYBG1, HERC5, CTSB, CEBPB, NETO2, RPS4Y1, MDN1, TSHZ3, MBNL1, MPEG1, PRKCB, SEC24D, HBA1, HNMT, MYL12A, GAB1, MNDA, JAK2, CRACD, CSTPP1, RPL14, URI1, MYO1F, IL31RA, HIVEP2, CCDC171, MT-CYB, FMN1, TPK1, NAP1L1, NAGK, S100A4, RPL41, SET, ATM, VPREB1, ANKRD13D, OTULINL, ST6GALNAC3, KLF12, LY86, HNRNPLL, ETV6, STAT1, NHSL2, TMSB4X, FGR, POU2F2, CENPE, TRIP12, RPL13A, TASL, CD302, MRTFA, PAK1, FTL, DOCK10, TFRC, CALR, WDR43, INPP4B, TAOK3, RPS24, FBXL5, DPYSL2, BCKDHB, RPL28, ERP44, RPL3, DEPTOR, EVI5, FAM168A, FYN, ARHGEF11, MYO5A, RACGAP1, DDX60L, IMMP2L, ANXA2, ACTR2, LMO4, ARHGAP24, DDX21, KIF11, TRERF1, ARID1B, CCDC88C, RACK1, LRPPRC, CIMAP1B, ABCA13, IL17RA, RPS18, ANKRD44, RPL27, LMO2, PRKN, TYMP, DNAAF9, SULF2, MS4A4A, TMT1A, PRDX1, ARL8B, PTPRE, NDUFB1, RPL30, ARHGAP31, CMSS1, ZNF22, STIL, RPL36, GASK1B, PARP14, SLC24A3, CD79B, ITPR2, NCF2, EXT1, DIAPH1, MYO5C, NUBPL, GNS, RPL37A, TRIM22, RPL19, GAB2, PTK2B, NKG7, RSL24D1, PHACTR2, KHDRBS2, NEIL3, CD81, PRKACB, SIRPB2, EIF1AX, RPL9, GLIPR2, UVRAG, COTL1, FCN1, MICU1, ZRANB3, EIF2AK2, PADI4, ZNF652, ANXA1, CXCR4, S100A9, TPCN1, TRAF3IP3, PCBP3, TDRD7, RASSF4, MX1, VSIR, HBA2, CAPZB, MZB1, ITGAM, FLI1, PIK3R5, CYRIA, SRGN, PKD2, RNF24, NME1, ANXA5, ITGB2, ATP6V1A, KCTD12, MAP3K3, FRY, PRMT3, MRPL33, SRGAP2C, ZBTB16, RC3H1, RPS14, OSTF1, CPA3, CMTM6, TOP2B, BACH2, RPL26, RPL31, SIPA1L1, KCNQ1, SAMHD1, SAMSN1, SP3, RPLP1, ACACA, EIF4B, HDAC4, RPL23, CD53, KDM5B, SMARCC1, HINT1, GLG1, FANCI, DEFA4, PREX1, CD34, SRM, FOXO1, PTPRJ, ALDH2, MED12L, PIAS1, RPS26, STIM1, ZNF106, RPL17, GPHN, ARHGAP26, P2RY8, POLQ, FCGRT, ANXA6, LDHB, AKAP12, LYN, QKI, BLVRB, UGCG, TBC1D2, RHOT1, RPL24, HSPB1, SLC44A1, RBMS1, TRA2B, SDCCAG8, XAF1, MACF1, SERPINB2, TAF7, GYPC, RNASEK, NCAPG, MAP2K1, BACH1, RPS16, LRBA, CTSD, AGPAT3, SLC1A4, SH2B3, PTPN12, RRM2, SCLT1, EIF3E, NME2, PWWP2A, RPS25, TLR2, DPYD, PDE1A, CALM1, PIGL, SFT2D2, UBP1, PLXDC2, UQCRB, RFFL, MBD2, HIPK3, RPLP0, MELK, RPS27A, ZNF710, EMP3, KYNU, DNAJC3, PDE3B, MZT2B, DIAPH3, IGF1R, XRCC4, CIT, HLA-DRB1, CCSER1, LYZ, ACAP2, USP15, SGMS1, MBD4, CAMK2D, RPS15A, EGFL7, ADGRE2, JUN, DNAJC5, HNRNPA1, SLC9A9, GABARAP, KIT, IGSF6, SSR4, LPGAT1, PFN1, AOAH, IER2, FAR1, RPL32, LMNB1, PTPRD, RPS6, SPOCK1, JAZF1, IL4R, MTMR3, ELF1, FCER1G, CTSS, TNRC18, DMXL2, NMNAT3, CDC42EP3, KLF7, CLEC12A, UBE2E2, MYC, KDM7A, PRKCQ, MS4A3, RPS3, TMEM71, C1QTNF4, SRGAP2B, RPL29, NDUFAF6, CPVL, FLT3, SLC25A24, USP3, CREBBP, GBF1, C9orf72, HLA-B, RPS13, PTPRC, APAF1, HEATR5A, RGS18, PIK3CD, MCTP2, RPS12, CCPG1, SPTLC2, DHRS7B, IFI6, TTC14, BCL2, ZNF438, SLCO4C1, SORT1, ARNT, COPA, USP48, PA2G4, IFI44, NUFIP2, EIF4E3, TET2, ATG7, SEPTIN6, S100A6, SYNE1, KPNA2, B2M, EPSTI1, ARHGAP32, NCALD, SLC15A2, RHOA, CDA, MYO1G, PROM1, ACSS2, BCL11A, NME7, ARHGAP45, CSGALNACT2, CSF2RA, MAST4, CD99, EDEM1, RPL10A, IFI44L, LCP1, ERBIN, GCA, AP1S2, MDFIC, WRN, SMIM24, ALOX5AP, EIF3F, ATP6V0C, MIS18BP1, EEF1B2, FAM107B, BAALC
Column: 41591_2025_3623_MOESM3_ESM.xlsx-Supplementary_Table4-Unnamed_54

Paper: PMC12176642 (part 3 of 10)
